Source: Rummagene, which extracts columns of genes from supplementary tables. Genes are given as human symbols even where the study used another organism, and not in the table's order.

Genes (15): ZNF687, TCERG1, MAPK14, KDM5C, ZMYND8, RPS27A, GPR37, LZTS1, SLC25A5, PKP1, ZNF592, DSC1, PRDX1, ATP2A2, KDM5D
Column: pnas.2402022121.sapp.pdf-2-Gene_Name

Genes (18): CLTC, DDX21, DSG1, ERBIN, SKIC3, DLEC1, ACTG1, CEP170, AMBRA1, DNAH3, PDS5A, SERPINB12, LYZ, SLC25A3, HNRNPM, IL23R, BSN, AURKC
Column: pnas.2402022121.sapp.pdf-3-Unnamed_0

Genes (10): OXA1L, AP3B1, DRG1, MAPK10, TRABD, KDM5D, HSPA1A, DCD, IGBP1, ASAP2
Column: pnas.2402022121.sapp.pdf-4-Unnamed_0

Genes (16): KRT16, AHNAK, PUF60, EEA1, IGBP1, CCDC160, METAP1, FHIP1A, MAPK14, EPRS1, MIDEAS, MAPK10, ZMYND8, KDM5D, CDK17, FLNA
Column: pnas.2402022121.sapp.pdf-5-Gene_Name

Genes (16): AKTIP, CDK1, LTF, APTX, ZC3H14, ZFAND5, DMBT1, HRNR, KLF16, BRD7, RACK1, IGL, DENND3, IGBP1, TUBA3C, GSTT4
Column: pnas.2402022121.sapp.pdf-6-Unnamed_0

Genes (15): RBM39, OBSL1, IGBP1, SFXN1, SLC25A3, CDK17, THAP9, RBM22, MIDEAS, RPS6KA4, AHNAK, ACTA1, MAPK10, STK38L, KRT16
Column: pnas.2402022121.sapp.pdf-7-Unnamed_0

Genes (17): RPS6KA4, MAPKAPK2, EEF2, YY1, IGL, MIDEAS, AHNAK2, TAB2, RPS27A, CCDC160, MAP3K7, RREB1, TAB1, AHNAK, ARFGEF3, EWSR1, ZC3H14
Column: pnas.2402022121.sapp.pdf-8-Unnamed_0

Genes (15): CDK17, EEF1A1, DNAH10, CNBP, RUFY1, CGGBP1, METAP1, CSF2RB, KRT14, OBSL1, KRT10, LRRC47, RXRB, MAPKAPK3, IGL
Column: pnas.2402022121.sapp.pdf-9-Unnamed_0

Genes (16): ZC3H14, RPS12, MAPKAPK2, MAZ, MAP2K3, EGLN1, RPS25, LIN28B, DNTTIP1, RBM22, PPIB, RPL23, RPS14, LDHB, RPL38, IGBP1
Column: pnas.2402022121.sapp.pdf-10-Unnamed_0

Genes (13): H2AC17, MYL6, SHROOM3, KCNH2, KLF16, TXN, CSRP2, MARCKSL1, KBTBD12, ERH, RPS19, PIP, PGM2
Column: pnas.2402022121.sapp.pdf-11-Unnamed_0

Paper: PMC11648606
